Paper: PMC10045079
Source: Rummagene, which extracts columns of genes from supplementary tables. Genes are given as human symbols even where the study used another organism, and not in the table's order.

Column: biomedicines-11-00775.nxml--Validated_Target_s
Caption: targets have been investigated in animal models of neuropathic pain during the past decade (**Table 1**)  List of dysregulated miRNAs in various chronic pain animal models and the relevant validated targets. bCCI = bilateral CCI, BCP = bone cancer pain, CCI = chronic constriction injury, CIP = chemotherapy-induced pain, CIVP = chronic inflammatory visceral pain, DNP = diabetic neuropathic pain, DRG = dorsal root ganglion, iCCI = infraorbital CCI, pSNL = partial spinal nerve ligation, TG = trigeminal ganglionAKT3ATG14A20AC9Cacna1e (Cav2.3)CAMKIICav1.2CXCL13CXCR4EGR1EP300ERKEZH2FOXA1GAD67GRK2HMGB1HMGB1, CXCR4IL6RIRAK1, TRAF6ISL1JAG1KCNA1, KCNA4, KCNC4, KCND3, KCNQ5, DPP10, SCN1BKCNA2KDM3AMafBMAPK6MKNK2MKP4mTORp38 MAPKPatched1PDK4pre-circ-Filip1IRAB23RAP1ARASA1S1PR1SCN3ASCN9ASIRT1SLC17A6, (VGLUT2)SLC24A2SOCS1SOCS3STAT3SynpoTF Zeb1TGFβTLR4TLR5TLR8TREK1TXNIPTwist1VAMP2ZEB1Zeb1ZEB2
Genes (40): STAT3, CXCR4, MKNK2, FOXA1, SIRT1, ATG14, CXCL13, SLC24A2, TLR8, MAPK6, ZEB2, IL6R, PDK4, RAB23, EGR1, SOCS3, EP300, SOCS1, JAG1, RASA1, AKT3, S1PR1, SCN3A, KCNA2, SCN9A, EZH2, TLR4, TLR5, ZEB1, KCNK2, ISL1, VAMP2, TNFAIP3, DUSP9, TXNIP, HMGB1, ADCY9, KDM3A, RAP1A, GRK2
